Gene lists read by software from the paper's tables and supplementary files (Rummagene). Names were converted to human gene symbols, whatever the organism studied; row order is not kept.

Genes (66): ACBD3, AP3M2, ARCN1, ARL5B, ARPC4, ATP11B, ATP6V0B, ATP6V1G1, ATP6V1H, CAPN6, CAPZB, CDKL2, CERK, COPE, CSNK2B, DDOST, DDX6, DERL2, DNAJB9, DPAGT1, DPP7, EMC2, ENPP4, ERMP1, G6PD, GOLPH3, GPD1L, GPR107, HPRT1, HSPB9, ITPKA, LMF2, MEIOB, MFSD1, MRTO4, PCMT1, PRPF31, PSAP, RAB11A, RAB1A, RAB2B, REEP5, SAAL1, SCFD1, SEC11A, SEL1L, SLC39A8, SLC39A9, SLCO5A1, SMIM14, SNX2, SPCS3, SQOR, SSR4, STARD10, SYPL2, TMEM222, TUSC3, TYRP1, UBE2G2, UFM1, VAMP3, VMP1, VWA5A, YIF1B, YIPF6
Column: ppat.1011949.s019.xlsx-Sheet1-Unnamed_4

Paper: PMC10878521
